Paper: PMC10142859
Source: Rummagene, which extracts columns of genes from supplementary tables. Genes are given as human symbols even where the study used another organism, and not in the table's order.

Column: jpm-13-00664.nxml--Inflammatory_Mediator
Caption: bypassing the lung mucosa to target lung tissues with an exacerbated immune response [92]. **Table 3**  Inflammatory mediators involved in ARDS and associated anti-sense RNA as reported in the NCBI databaseIL-1βIL-6IL-18IL-1TNFαIL-10TGF-βELANECXCR2MMP9CXCL2IFN-γPAFGM-CSFC5aICAM-1VEGFIGF-IROSNLRP3IL-2IL-37(IL-1F7)TLR4CXCL10M-CSFNF-κΒMIP-1αMIP-1βIL-6RCXCL9
Genes (20): IL6 IGF1 ROS1 MMP9 VEGFA CXCL9 CXCR2 C5 ICAM1 IL6R CXCL2 IL18 PCLAF IL1B TLR4 IL2 CXCL10 ELANE NLRP3 IL10
